Source: Rummagene, which extracts columns of genes from supplementary tables. Genes are given as human symbols even where the study used another organism, and not in the table's order.

Genes (10): CEBPB CD44 AOX1 CAV1 CCDC80 BST2 ANPEP CDH3 ADAMTSL4 CDC42EP3
Column: pone.0097489.s003.pdf-0-Gene_Symbol
Caption: A total of 76 probe sets (out of 15,530 detected), representing 57 genes (**Table S1**)  Probe sets which are up regulated in large with respect to small healthy follicles. Analysis by ANOVA in Partek, with ≥2 fold-change and P<0.05 (n = 76), in alphabetical order. Probe sets which do not have gene assignations are placed at the end of the list. The P value for multiple corrections was determined by the step up FDR method.(PDF)  Click here for additional data file

Genes (9): FBXO32 CLDN11 EPHX1 DES DCLK1 PABIR2 DYNLT3 EPCAM CRYAB
Column: pone.0097489.s003.pdf-1-CHD2

Genes (8): P3H2 LIPG GAS7 HSP90AA1 IGFBP3 HSPB8 KLF6 IL20RA
Column: pone.0097489.s003.pdf-2-FRZB

Genes (5): NRIP3 NTRK2 LTBP2 LTBP1 MFAP5
Column: pone.0097489.s003.pdf-3-LOC512486

Genes (11): TOP1 SMOC2 RGS2 RARRES1 PLXDC2 RSPO3 PTPRB PLN TNC TNXB RTP4
Column: pone.0097489.s003.pdf-4-P4HA3

Genes (11): PPIA GAPDH FRZB WNT2B AOX1 CLDN11 CENPF IGFBP3 RARRES1 CCNE2 LTBP1
Column: pone.0097489.pdf-0-Gene

Genes (9): GBP1 IGFBP3 ANPEP STS PLXDC2 AOX1 BST2 CEBPB SMOC2
Column: pone.0097489.pdf-3-GeneSymbol

Paper: PMC4022581
